Paper: PMC4279903
Source: Rummagene, which extracts columns of genes from supplementary tables. Genes are given as human symbols even where the study used another organism, and not in the table's order.

Column: 40478_2014_173_MOESM2_ESM.xlsx-Sheet1_4-Unnamed_2
Genes (13): FOXK1 GPATCH2L IBA57 ITSN1 MEF2D MOB3B MTCL2 PDIK1L PPARGC1B RAB3B SLC24A4 SLC6A5 TMEM178B

Column: 40478_2014_173_MOESM3_ESM.xlsx-Sheet1_5-Unnamed_2
Genes (32): ABCD1 AFAP1 ARL10 ARL17A ASPNAT BBS5 BCAM CSRNP3 DUSP8 GPR26 HIPK2 IBA57 KDM5A KIAA1958 LRATD1 MSI1 MTCL2 NFIX ONECUT2 PAX2 PRLR PSD3 RAB3B SGO1 SNCB SPTLC2 VWA1 WDR77 WIPF2 ZNF385A ZNF703 ZNF704
